Gene lists read by software from the paper's tables and supplementary files (Rummagene). Names were converted to human gene symbols, whatever the organism studied; row order is not kept.

Genes (4): DLX4 ESS2 GATD3 IKBKG
Column: jba-13-463.nxml-Table_1-Indicator_in_further_data_analysis

Paper: PMC11220816
